Source: Rummagene, which extracts columns of genes from supplementary tables. Genes are given as human symbols even where the study used another organism, and not in the table's order.

Genes (7): ACTB, AXL, BSG, ITGB3, KREMEN1, NRP1, NRP2
Column: 41598_2025_2784_MOESM2_ESM.docx-0-genes

Paper: PMC12216270
